Paper: PMC11181614
Gene lists read by software from the paper's tables and supplementary files (Rummagene). Names were converted to human gene symbols, whatever the organism studied; row order is not kept.

Column: 12959_2024_Article_621.nxml-Table_4-Gene
Genes (5): SERPIND1, JAK2, PROZ, PROC, C3

Column: 12959_2024_621_MOESM1_ESM.docx-1-Genes_with_established_roles_in_coagulation
Genes (92): CFHR1, KLKB1, TP53, SELP, F2RL1, NOS3, COL4A1, GP6, C4BPA, SERPING1, IRF5, TFPI, SERPINF2, DGKE, FGA, CFHR3, THBS1, PIGA, HLA-DRB1, MPL, TLR2, EDEM2, CFHR4, APOH, NOTCH3, RGS7, RASGRP2, ZDHHC5, SLC44A2, CFHR5, ITGB3, CRP, CYP3A5, KNG1, MMACHC, GGCX, CLP1, CFB, CR1, CYBA, CFH, PTPN22, CTLA4, YPEL4, PLAU, BLK, SERPINE1, F11, STXBP5, DKC1, VEGFA, APOB, LIPC, PF4V1, ATXN2, MAST2, MTOR, MTHFR, SERPINA1, C3, STAT4, IKZF1, SLC34A1, TSPAN15, HBB, HRG, ITGA2B, CFI, TNF, TC2N, TSHR, PLAT, GP1BA, PROZ, SERPINC1, SELPLG, CBX5, PIGT, CFP, THBD, FLT1, PMS2, CFD, CPB2, PLG, VKORC1, CADM1, ITGA2, ACE, C1D, CFHR2, CD36

Column: 12959_2024_621_MOESM1_ESM.docx-2-Genename
Genes (179): JAK2, TXNDC16, FBXL17, TBC1D13, HEMK1, PAK5, NTHL1, RBP3, CARS1, LMTK3, RAVER1, RAD9A, TGM4, SCCPDH, POLDIP2, TAS2R43, MMRN2, TRIOBP, AKNA, HPS5, ASMTL, SLC15A5, CECR2, BFSP1, GNA14, KHNYN, RABEP2, WDR19, CSRNP2, TCHH, ACY1, SNW1, ARHGEF38, ADGRE5, PRPS1L1, ZCWPW2, FLNB, CPAMD8, ZFP90, ANGPTL7, OR4A5, SLC28A1, GPRIN1, SLC22A2, ANKRD65, OR2W3, SLC4A3, SHCBP1, SCAF4, ZNHIT6, SORD, CNTN3, MAP3K21, SYT4, ATP10A, ADAMTS5, FRMPD2, SMTNL2, NEURL2, MPDZ, AZGP1, FYRD1, HECW2, SF3B2, BBS1, C2orf76, SUN2, TJP2, LRRTM2, NUP188, ZCCHC8, ABCB5, ABHD14A-ACY1, RAP1GAP, TTK, MYRIP, ZNF503, ARID4B, PTPRD, CYP11B1, MARCHF10, ZNF366, PLEKHB1, PDZD7, DUS2, RNMT, ADIPOQ, PROC, PSMB8, ABCG1, SYT12, MESP1, KLF3, ADGRA1, FEZ1, PTPRU, MED29, TYK2, SETD6, ZNF850, SYTL4, SREK1, AOC1, GLIPR1L1, INPPL1, GOLGA5, CYP46A1, VPS16, PDIA6, NR4A1, GP2, CACNB1, SIPA1L1, ZNF622, FLT4, SLC38A6, ZNF691, DEAF1, SPMAP2, SLFNL1, FRMPD1, PCDHB14, SPATA16, PROZ, SLC43A2, NDFIP2, PIGH, TRABD2A, DGKZ, CACNA1D, KRT38, HBQ1, SCG3, MEGF8, OR5L1, TCF7L1, AUTS2, MTFP1, KBTBD13, PIBF1, B4GALNT1, ABHD15, KAT2A, ADAMTS9, SALL1, FASTKD1, ZNF717, KCNA10, RSBN1, PABPC4L, ZC3H14, TTC3, DNAH8, PDLIM5, SH3TC2, HECTD1, NCLN, TAOK2, ZFHX3, PDZRN3, TRPM3, TXLNB, WDR75, RABL6, CRTAC1, PTPN23, DOP1A, SERPIND1, SSC5D, AMACR, C3, CALHM2, MOV10, MYOCD, RBM26, ATP5F1A, MBD6, KCNAB1, HMOX1
